Paper: PMC7911997
Source: Rummagene, which extracts columns of genes from supplementary tables. Genes are given as human symbols even where the study used another organism, and not in the table's order.

Column: brainsci-11-00152.nxml--Gene
Caption: has revealed that several HSPs are associated with abnormalities in the endo-lysosomal system (see **Table 1**)  HSP genes, categorized by functionSPG11Spastizin (ZFYV26 or FYVE-CENT)AP5Z1SPG21ZFYVE27AP4B1AP4M1AP4E1AP4S1SPG3ASpastinNIPA1StrumpellinKIF5ASpartinSPG31 (REEP1)BICD2Dynamin 2TUBB4A
Genes (10): AP4M1 KIF5A NIPA1 AP4S1 BICD2 AP4E1 AP5Z1 TUBB4A AP4B1 ZFYVE27
